Paper: PMC3983226
Source: Rummagene, which extracts columns of genes from supplementary tables. Genes are given as human symbols even where the study used another organism, and not in the table's order.

Column: pone.0094672.s003.xlsx-Ark1-Unnamed_1
Caption: dependent signalling subset comprised of 600 SII Ang II up-regulated phosphosites on 299 proteins (**Table S1**)  Upregulated phosphosites in the two proteomics dataset. (XLSX)  Click here for additional data file
Genes (594): ABCC1, ABCC5, ABI1, ACACA, ACIN1, ACLY, ADAM22, ADD1, ADD3, ADGRL2, ADRB2, AFDN, AFF4, AGAP1, AGFG1, AHNAK, AKAP12, AKAP13, AKT1, AMPD2, ANK2, ANK3, ANKRD13D, ANKRD26, AP3D1, APBB2, APC, ARAF, ARFGAP2, ARHGAP21, ARHGAP35, ARHGAP5, ARHGDIA, ARHGEF11, ARHGEF25, ARHGEF26, ARHGEF40, ARHGEF6, ARHGEF7, ARID1A, ARID4B, ARK2N, ARPC1B, ARVCF, ASAP1, ATF2, ATG16L1, ATL1, ATP2B1, ATXN1L, ATXN2L, BAG3, BAZ2A, BBX, BCL11A, BCL9, BCL9L, BMP2K, BNIP3L, BORCS6, BPTF, BRAF, BRD3, BRD8, BRSK2, BSDC1, BSN, BUB1, C11orf96, C1orf226, C2CD5, CABIN1, CAD, CADPS2, CAMK2D, CAMSAP2, CAMSAP3, CARHSP1, CASKIN2, CAST, CBL, CBY1, CC2D1A, CCAR2, CCDC6, CCDC88A, CCNY, CCNYL1, CD2BP2, CDC25A, CDC42BPA, CDK1, CDK16, CDK2, CDV3, CEP170, CEP350, CEP55, CGNL1, CHAMP1, CIC, CLASP2, CLGN, CLN6, CMTM4, CMTR1, CNOT12, CRACD, CREB1, CREB5, CRTC3, CT45A2, CTNNB1, CTTN, CTTNBP2NL, CUX1, CXADR, CXCR4, DBNDD1, DCAF1, DENND1A, DENND4A, DENND4C, DENND5B, DHCR7, DIDO1, DMWD, DMXL1, DNAJC2, DNAJC21, DNAJC6, DNAJC8, DNM1, DNMT1, DNPH1, DOCK5, DOCK7, DPYSL3, DSG2, DSP, DTL, DYNC1LI1, EDF1, EEPD1, EFNB2, EFNB3, EIF4B, EIF4EBP2, EIF5B, EML3, ENSA, ENTR1, EP400, EPB41, EPB41L2, EPB41L3, EPHA2, EPPK1, EPS15, EPS15L1, EPS8, ERCC6, ESYT2, EVL, F11R, F2RL1, FAM169A, FGFR3, FLNA, FLRT1, FNBP1, FNBP1L, FOXK1, FRMD8, FRS2, FSD1, FYN, GAB1, GAB2, GAPVD1, GBF1, GIGYF1, GIGYF2, GIT1, GIT2, GNG12, GOLGA4, GOLGA5, GORASP2, GPATCH8, GPHN, GRK2, GSK3A, GSK3B, GTF3C1, HAUS6, HDAC5, HDGFL2, HECA, HECW2, HELZ, HERC1, HIVEP1, HNRNPU, HOXA3, HSF1, HTATSF1, HUWE1, IGF2R, ILKAP, INCENP, INPP5F, INSR, INTS12, IQGAP3, IRF2BP2, IRF2BPL, IRS2, ITPKB, JCAD, JPT1, JUN, JUND, KAT7, KCTD12, KDM1B, KDM3A, KDM5C, KIF13A, KIF1B, KIF1C, KIF21A, KIF23, KIF4A, KLC2, KLC4, KNSTRN, LARP1, LARP7, LASP1, LATS1, LEMD2, LIMA1, LLGL1, LMNA, LMNB1, LMNB2, LPIN1, LPIN2, LRRC47, LRRC8A, LRSAM1, LSM14A, LUC7L2, MAP1B, MAP2, MAP2K1, MAP2K2, MAP3K14, MAP3K3, MAP3K7, MAP4, MAP7D1, MAPK1, MAPK14, MAPK3, MAPK8IP2, MAPRE2, MAPT, MARCKS, MARCKSL1, MARK2, MATR3, MB21D2, MCC, MDC1, MDFIC, MED1, MFAP1, MFF, MIB2, MICALL1, MIER1, MKI67, MLLT10, MORC2, MPRIP, MRE11, MRPL1, MRTFA, MRTFB, MTA2, MTDH, MYC, MYCBP2, MYH10, MYO18A, MYO9B, NAB1, NAB2, NAV2, NCBP1, NCK1, NCOA7, NDC1, NDE1, NDRG2, NDRG3, NEDD1, NEDD4L, NEK7, NELFA, NELFE, NES, NF1, NF2, NFIC, NGDN, NHERF1, NHSL1, NHSL3, NIBAN2, NOL8, NOP14, NRIP1, NUCLEOLIN, NUFIP2, NUMA1, NUP153, NUP188, NUP214, NUP50, NUP98, OPTN, OSBP, OSBPL11, OSTM1, OXR1, PABIR1, PACS1, PAG1, PAK2, PALLD, PALM2AKAP2, PAM, PANK2, PANK4, PARN, PBXIP1, PCIF1, PCM1, PDAP1, PDCD4, PDS5B, PEA15, PEAK1, PFKFB2, PFKFB3, PHACTR4, PHF2, PI4KB, PIK3C2A, PIMREG, PJA1, PKN1, PLCB3, PLEKHF2, PLEKHM1, PLEKHM2, PLXDC2, PML, PNN, POLA1, PPFIA3, PPM1H, PPP1CA, PPP1R12A, PPP2R5D, PRKAA1, PRKAB1, PRKAR1A, PRKAR2A, PRKD1, PRKD2, PRKD3, PRKDC, PRKRA, PRPF6, PRR12, PRRC2A, PRRC2B, PRRG4, PTK2, PTPN11, PTPN12, PTPRA, PUM1, PWP1, PXN, QSER1, R3HDM1, RAB11FIP1, RAB13, RABGEF1, RACGAP1, RAD23B, RAI1, RAI14, RALGAPA1, RALGAPA2, RAN, RANBP1, RANBP2, RAPGEF1, RAPGEF2, RAPGEF6, RASAL2, RBM10, RBM20, RBM33, RBM34, RDX, REEP4, REPS1, RETREG3, RHBDF2, RIF1, RIPK2, RMI1, ROCK2, RPL23A, RPL27A, RPL34, RPRD2, RPS6KA1, RPS6KA3, RPS6KA5, RPS6KB1, RPS6KB2, RPTOR, RTKN, RTN4, S1PR2, SACK1G, SAP30, SAP30L, SASH1, SCAF1, SCARF2, SCML2, SCRIB, SDC2, SEC22B, SEPTIN7, SEPTIN9, SERBP1, SETD1A, SFMBT1, SGTA, SH3GL1, SH3GL3, SHANK3, SHROOM3, SIPA1, SIPA1L2, SKA3, SLAIN1, SLC12A2, SLC16A10, SLC23A2, SLC25A46, SLC2A13, SLC38A1, SLC43A2, SLC44A1, SLC6A15, SLC7A11, SLK, SMARCC1, SMARCC2, SMC3, SMCR8, SMG6, SNTA1, SNTB2, SNX17, SORBS2, SORBS3, SOX5, SOX6, SPAG9, SPATA18, SPECC1L, SPEN, SRCAP, SRPK2, SRRM1, SRRM2, SRRT, SRSF11, SRSF12, SSBP3, STIM1, STIM2, STK10, STMN1, STRN3, STX4, STXBP5, SUFU, SVIL, SYMPK, TAB2, TACC2, TAGLN2, TBC1D10B, TBC1D24, TBC1D4, TBC1D5, TBC1D9B, TCF20, TCF7L2, TESK2, TFIP11, TGFB1I1, TGS1, THRAP3, TJAP1, TJP1, TMEM109, TMEM131, TMEM184B, TMEM230, TMEM94, TMPO, TNIK, TOP2A, TOP2B, TP53BP1, TPR, TPX2, TRA2B, TRAPPC12, TRIM25, TRIM28, TRIM33, TRIM55, TRIO, TSC22D4, TSLIG2, TTBK2, TTC28, TTC7B, TULP4, TXLNA, U2SURP, UBA1, UBAP2L, UBR5, UBXN7, UCK1, USP15, USP24, UTP20, VIM, VPS26B, VPS50, VRK3, WAC, WASF2, WASHC2A, WASHC2C, WBP4, WDR44, WFS1, WIPI2, WIZ, WNK1, WRNIP1, YES1, YTHDF2, ZBTB48, ZC3H11A, ZC3H13, ZC3H7B, ZC3HC1, ZDHHC8, ZFAND5, ZNF318, ZNF592, ZNF609, ZRANB2, ZYX, ZZEF1

Column: pone.0094672.s005.xlsx-Ark1-Unnamed_4
Caption: In a separate experiment we examined the expression of kinases in AT1aR HEK293 cells (**Table S3**)  The list of kinases in NetworKIN and AT1aR-HEK293. (XLSX)  Click here for additional data file
Genes (126): ACTR2, ARAF, ATM, ATR, BCKDK, BLK, BMX, BRAF, BTK, CAMK2A, CAMK2B, CDC42BPG, CDK1, CDK2, CDK3, CDK4, CDK5, CDK6, CILK1, CLK1, CLK2, CLK3, CLK4, CSF1R, CSNK1G1, DAPK1, DAPK2, DAPK3, EGFR, FLT1, FLT3, FRK, GRK1, GRK2, GRK3, GRK4, GRK5, GRK6, GRK7, HCK, HIPK1, HIPK2, IGF1R, INSRR, ITK, KDR, MAK, MAP2K1, MAP2K2, MAP2K3, MAP2K4, MAP2K5, MAP2K6, MAP2K7, MAP4K4, MAPK1, MAPK10, MAPK11, MAPK12, MAPK13, MAPK14, MAPK3, MAPK7, MAPK8, MAPK9, MAPKAPK2, MAPKAPK3, MAPKAPK5, MARK1, MARK2, MARK3, MARK4, MINK1, MOK, MST1, NEK1, NEK11, NEK2, NEK3, NEK4, NLK, NRK, NTRK1, NTRK2, NTRK3, PAK1, PAK2, PAK3, PAK4, PAK5, PAK6, PDK2, PKD1, PKD2, PLK1, PLK2, PLK3, PLK4, PRKAA1, PRKAA2, PRKCA, PRKCB, PRKCG, RAF1, ROCK1, ROCK2, RPS6KA1, RPS6KA2, RPS6KA3, RPS6KA6, RPS6KB2, SGK1, SGK2, SGK3, SLK, STK10, STK24, STK25, STK26, STK3, TLK1, TLK2, TNIK, TXK, YES1, ZAP70

Column: pone.0094672.s006.xlsx-Ark1-Statistical_analysis_of_the_score_distribution_of_the_NetworKIN_prediction
Caption: our statistical analysis suggests that CK2a and CK2a2 are both inactivated (Figure S1 and **Table S4**)  The result of the Kolmogorov-Smirnof test of the up regulated phosphosites versus the non-regulated phosphosites. (XLSX)  Click here for additional data file
Genes (107): ACTR2, ARAF, ATM, ATR, BCKDK, BRAF, CAMK2A, CAMK2B, CDC42BPG, CDK1, CDK2, CDK3, CDK4, CDK5, CDK6, CILK1, CLK1, CLK2, CLK3, CLK4, CSNK1G1, DAPK1, DAPK2, DAPK3, GRK1, GRK2, GRK3, GRK4, GRK5, GRK6, GRK7, HIPK1, HIPK2, MAK, MAP2K1, MAP2K2, MAP2K3, MAP2K4, MAP2K5, MAP2K6, MAP2K7, MAP4K4, MAPK1, MAPK10, MAPK11, MAPK12, MAPK13, MAPK14, MAPK3, MAPK7, MAPK8, MAPK9, MAPKAPK2, MAPKAPK3, MAPKAPK5, MARK1, MARK2, MARK3, MARK4, MINK1, MOK, MST1, NEK1, NEK11, NEK2, NEK3, NEK4, NLK, NRK, PAK1, PAK2, PAK3, PAK4, PAK5, PAK6, PDK2, PKD1, PKD2, PLK1, PLK2, PLK3, PLK4, PRKAA1, PRKAA2, PRKCA, PRKCB, PRKCG, RAF1, ROCK1, ROCK2, RPS6KA1, RPS6KA2, RPS6KA3, RPS6KA6, RPS6KB2, SGK1, SGK2, SGK3, SLK, STK10, STK24, STK25, STK26, STK3, TLK1, TLK2, TNIK

Column: pone.0094672.s004.xlsx-Ark1-Kinases_in_AT1aR_HEK293
Caption: we run the NetworKIN algorithm on all 1339 up-regulated sites identified in the studies (**Table S2**)  NetworKIN predictions of the up regulated phosphosites. (XLSX)  Click here for additional data file
Genes (275): AAK1, ABL1, ABL2, ACVRL1, ADCK2, AKT1, AKT2, AKT3, ARAF, ATM, ATR, AURKA, AURKB, BMP2K, BMPR1A, BRAF, BRSK1, BRSK2, BUB1, BUB1B, CAMK1, CAMK1D, CAMK2B, CAMK2D, CAMK2G, CAMK4, CAMKK1, CAMKK2, CASK, CDC37, CDC42BPA, CDC42BPB, CDC42BPG, CDK1, CDK11A, CDK11B, CDK12, CDK13, CDK14, CDK16, CDK17, CDK19, CDK2, CDK3, CDK4, CDK5, CDK6, CDK7, CDK9, CDKL3, CHEK2, CIT, CKS1B, CLK3, CLK4, COQ8A, CSK, CSNK1A1, CSNK1D, CSNK1E, CSNK1G1, CSNK1G2, CSNK1G3, CSNK2A1, CSNK2A2, CSNK2B, DAPK3, DCLK1, DCLK2, DCLK3, DNAJC3, DSTYK, DUSP14, DYRK1A, EGFR, EIF2AK2, EIF2AK4, EML4, EPHA2, EPHB3, EPHB4, EPHB6, ERBB2, ERBB4, FER, FGFR3, FGR, FLT3, FLT4, FYN, GAK, GIT1, GIT2, GRK2, GRK3, GRK5, GRK6, GSK3A, GSK3B, HCK, ILK, INSR, IRAK1, ITPKB, JAK1, KALRN, KSR1, LATS1, LATS2, LCK, LIMK1, LIMK2, LRRK1, LYN, MAP2K1, MAP2K2, MAP2K3, MAP2K4, MAP2K6, MAP2K7, MAP3K1, MAP3K14, MAP3K19, MAP3K2, MAP3K20, MAP3K21, MAP3K3, MAP3K4, MAP3K5, MAP3K7, MAP3K8, MAP4K3, MAP4K4, MAP4K5, MAPK1, MAPK10, MAPK11, MAPK14, MAPK3, MAPK4, MAPK8, MAPK9, MAPKAPK2, MARCKS, MARK1, MARK2, MARK3, MARK4, MAST2, MAST3, MAST4, MASTL, MATK, MINK1, MTOR, MYLK, MYLK2, NEK1, NEK4, NEK6, NEK7, NEK9, NRBP1, OBSCN, OXSR1, PAK1, PAK2, PAK4, PATZ1, PBK, PDK1, PEAK1, PIK3R4, PKN1, PKN2, PKN3, PLK1, PLK2, PRKAA1, PRKAA2, PRKAB1, PRKACA, PRKACB, PRKAG1, PRKAR1A, PRKAR2A, PRKAR2B, PRKCA, PRKCD, PRKCI, PRKCQ, PRKD1, PRKD2, PRKD3, PRKDC, PRKG1, PRKRA, PRP4K, PTK2, PTK2B, PTK7, RACK1, RAF1, RIOK1, RIOK2, RIPK1, RIPK2, ROCK1, ROCK2, RPS6KA1, RPS6KA2, RPS6KA3, RPS6KA4, RPS6KA5, RPS6KA6, RPS6KB1, RPS6KB2, RPS6KC1, SCYL1, SCYL2, SLK, SMG1, SPAG9, SPEG, SRC, SRPK1, SRPK2, STK10, STK24, STK25, STK26, STK3, STK33, STK38, STK38L, STK39, STK4, STRADA, SYK, TAOK1, TAOK2, TAOK3, TBK1, TEK, TESK1, TESK2, TFG, TLK1, TLK2, TNIK, TNK1, TNK2, TNNI3K, TP53RK, TRIO, TTBK2, TTK, TXK, ULK1, ULK4, VRK1, VRK2, VRK3, WEE1, WHR1, WNK1, WNK2, WNK3, WNK4, YES1, YWHAB, YWHAG, YWHAZ, ZHX2, ZMYND8
